Source: Rummagene, which extracts columns of genes from supplementary tables. Genes are given as human symbols even where the study used another organism, and not in the table's order.

Genes (9): CSTA HMOX1 HSP90AA1 LCN2 S100A7 S100A8 S100A9 SDC1 SDC4
Column: bi3c00176.nxml--gene_name
Caption: to the identification of nine proteins that are connected to atopic dermatitis or psoriasis (**Table 1**)  Nine Novel CTD Interaction Partners Are Involved in Atopic Dermatitis and PsoriasisS100A7PN CTDS100A8Jin et al.67S100A9SDC1SDC4CSTAHMOX1HSP90AA1Bregnhøj et al.73LCN2

Paper: PMC10552548
